Paper: PMC10240340
Source: Rummagene, which extracts columns of genes from supplementary tables. Genes are given as human symbols even where the study used another organism, and not in the table's order.

Column: FEB4-13-1125-s001.pdf-0-Gene_symbol
Caption: and ATP8A1, differs between parental HCT116 and 5‐FU‐resistant HCT116RF10 cells (Table 2 and Table **S1**)  Table S1. Gene mutation status of glucose metabolism‐related genes in the parental HCT116 cells and 5‐FU‐resistant HCT116RF10 cells  Click here for additional data file
Genes (12): ALDOB, ENO3, ENO4, GAPDHS, HK1, HK2, HK3, LDHA, LDHB, PFKP, PGAM1, PKM

Column: FEB4-13-1125-s001.pdf-1-Unnamed_0
Genes (11): IDH1, LDHAL6B, NDUFA5, NDUFAF4, NDUFAF6, NDUFS1, NDUFS2, NDUFS4, NDUFS5, OGDH, PDHB

Column: FEB4-13-1125-s001.pdf-4-Unnamed_0
Genes (7): COX15, COX18, COX7A2, COX7B2, SDHB, SDHC, UQCRH

Column: FEB4-13-1125-s001.pdf-5-Unnamed_0
Genes (5): ATP5ME, ATP6V1A, ATP6V1B1, ATP6V1C1, PTCD1
